Paper: PMC12199118
Source: Rummagene, which extracts columns of genes from supplementary tables. Genes are given as human symbols even where the study used another organism, and not in the table's order.

Column: SMLL-21-2500302-s001.docx-0-Page_No
Genes (10): RPS13, RPS15, RPS16, RPS17, RPS18, RPS19, RPS20, RPS21, RPS23, RPS24
